Paper: PMC10739435
Source: Rummagene, which extracts columns of genes from supplementary tables. Genes are given as human symbols even where the study used another organism, and not in the table's order.

Column: fonc-13-1307838.nxml--Cancers
Caption: were used as molecular docking targets, and the molecular binding free energies listed in **Table 2**  Binding Free energy of Frondoside A and targetsCDK1ASPMBUB1TOP2AMELKKIF23TPX2FLNCCDC20KIF20A
Genes (17): TPX2 MELK ASPM ANLN TOP2A KIF20A BUB1 CDC20 KIF23 RHOD NUSAP1 FLNC CNN1 BUB1B LMOD1 ACTC1 DLGAP5

Column: fonc-13-1307838.nxml--Targets
Caption: were used as molecular docking targets, and the molecular binding free energies listed in **Table 2**  Binding Free energy of Frondoside A and targetsCDK1ASPMBUB1TOP2AMELKKIF23TPX2FLNCCDC20KIF20A
Genes (10): MELK TOP2A CDK1 ASPM TPX2 CDC20 FLNC KIF20A BUB1 KIF23
